Source: Rummagene, which extracts columns of genes from supplementary tables. Genes are given as human symbols even where the study used another organism, and not in the table's order.

Genes (495): NDRG1 TRPM3 CES4A TEF EMP2 SVEP1 SSBP4 SERINC2 SOX15 OSBP2 IL11RA EPB41L1 ST7 TBC1D17 PFKFB3 ZNF782 DUSP14 SLC14A2 MPPED2 NAT1 CSNK1E GNE TM4SF18 ARHGEF16 LAMB3 SIX1 SQOR MYH11 MTCL1 KDM2B SLCO2B1 COL6A3 ACAP1 FAAP20 ATP5F1A FBLN5 MTURN RUNX2 DDX41 TRAF3IP3 LIMK1 MROH6 PXYLP1 SUGP2 NR4A1 PFKFB2 CNTNAP3 SLC44A2 MUC20 PYHIN1 PSMB7 FMO5 LY6K TFEC MXI1 UBR4 CYGB ATP13A3 NR1H4 SLC75A1 NFASC CYP3A5 CAPN3 CENPI EPB41 RASGRP3 TNIP1 VPS9D1 SLC16A1 CYREN CCDC50 CDCA3 RDH13 SULT1C2 COASY DDC TRAF1 ARK2C KANK1 MAP2K6 TRIM14 CMC4 ABI3BP TC2N LAMB4 HYKK NEIL3 KSR1 MRTFB CLEC18A CRB3 CTNND1 ERLN LTBP1 HGF LCK NADK MAP4 CARD8 SSUH2 TMEM127 ENPP2 ALDH6A1 SMCO4 UACA ARGLU1 BCS1L HHAT RHOT2 RARA PDE8B C12orf76 CYB5R3 MYO5B ADHFE1 PTK2 KCNAB1 TRAF2 NAV2 SPAG9 PLEKHA1 WIPF1 AMPD3 KCNAB2 SLC25A25 ZNF695 SPINK1 RCAN2 COLGALT2 LRRN2 CREB5 LYST ACSL6 PHLDB2 ZNF185 CLDN10 PALLD RTKN2 ADGRF5 SULT2B1 KCTD1 WWC2 CLSPN NTNG2 ELF5 ADGRF1 PRPF3 USO1 FRY INTS6 MEIS3 CEP290 TMEM145 TUBGCP6 SLC39A5 FAM107B FYN TBC1D14 ANK3 ASPHD1 CDK10 MME ATF5 NCOA7 DBN1 FHL1 GLUL BRF1 TMEM107 DYNC1I2 SULF1 ABL2 SAXO4 CAB39L P2RY6 FOXJ3 ADGRE2 STRA6 SUPT4H1 PPP1R1A ARHGEF1 ARHGAP24 KIF4A STK32B KCNJ15 ATP11C UBE2D2 NDUFC1 SLC25A29 ATAD2 FNBP1 PHF8 RASSF5 ZNF675 RARG LTBR RNF220 S100A2 DNASE1L1 NCALD PTPN20 PRKAG2 NEDD4L TMEM213 RALGDS DNAH14 MANSC1 CALD1 RIMKLB DNMT3A KCNJ16 RACGAP1 PDE4B MOSPD3 DOCK9 ENOSF1 PI4KA PUS10 PLS3 SRSF11 HTATIP2 CLDN7 ZNF331 VKORC1 UGT8 HPS4 ZNF395 RAC1 FGD3 MGAT1 ADA2 CAPN12 GRB14 NR1H3 CLCN5 NHS DPYSL2 SCOC MAGI2 MRPL55 HMGA2 HOOK2 ANK2 AHI1 ADAMTS12 SH3YL1 HAUS5 RALBP1 RABEP2 NARF ZNF44 SLC20A2 UAP1 UAP1L1 MICAL3 GCNT2 ATXN7 ARHGEF10L EPS8 MYO10 ATP5MC1 RDM1 GAL3ST1 ICA1 FNIP2 HS2ST1 FAM107A CADM1 BCAR3 CD7 ADAMTS2 CAPG VWA2 SORL1 NADSYN1 ZNF726 FLOT2 MSI2 TACC1 ARHGEF7 AIF1L TMEM52B TROAP C4BPB CENPK RAP1GAP CDH16 PTPN4 CD44 RPS15A NCAM1 SMARCA2 PDCD5 DAPL1 PIGQ RGS12 MIGA2 SPHK2 CRYAB FGFR3 CPT1B DLEU7 IP6K2 EXOC7 SPTBN1 SH3KBP1 LCP2 BCKDHA FGF11 DUT CCDC34 SLC50A1 ARHGAP32 IRAG1 PCNA ABR BRIP1 SGSM2 BEND6 CSAD SGK2 CASP8 CHEK1 SLC43A2 PKIB NCK1 MYRF CGREF1 THAP4 CYB561A3 LAMC2 MFSD6 MTOR FBXO5 ALS2CL SCNN1A RPS6KA1 DNMBP ATAD3A GPHRA CXADR RABGAP1 TMEM170A SCHIP1 CCDC141 CYFIP2 ARHGAP6 MITF APOC2 WDSUB1 OCEL1 SAMD3 SLC11A2 KCNK9 CD33 CALCOCO1 TRAP1 CLDN11 TXNRD2 PLAGL1 AKT1 VWA5B1 SIGIRR TRIM9 SYTL2 RMND1 ME3 COL4A6 PLEC ABLIM1 ABCC3 D2HGDH EPB41L3 TPST2 KLHL3 HNRNPDL SPATA13 LIMS1 FAM149A WNK1 SH3BP1 PTPN6 ARHGEF3 URGCP ECE1 CORIN RASAL2 RBM47 ZSCAN31 SH3BP2 LHFPL2 EVL KALRN LUC7L TCEA2 FGF12 ARHGAP27 MRTFA TPM4 LEKR1 KCTD13 HOXB3 SLC36A2 FGGY RASGEF1A NLK GADL1 DENND2D ZNF385A CELF2 CTTN BIN1 ZC4H2 PTPRM CAST IL1R1 MOK PTPRO SH3BGR SYT17 FNDC5 APOB ZNF655 DNASE1L3 SPACA9 EEF1A1 GRIK2 LPXN PCCB LIMCH1 GK MTCP1 SGSM3 DERA METTL17 PLEKHA5 FAM13A MECOM ZNF267 MEIOC MAST4 ARHGEF4 MACF1 FOLR1 CLN3 ADGRG1 IL32 HHLA2 PRKCSH ST3GAL6 NUDT6 CFAP20DC BBOX1 PLIN5 KNG1 SCP2 ABHD3 TMPRSS13 KRT8 SLC17A3 NRG4 GRAMD1C SH2D3C RIPOR2 ARAP1 ACOT11 FIP1L1 CHID1 MCF2L FMN1 PSMC3IP SIRT1 ZC3H7A IL33R WDR6 CES3 ST6GAL1 SLC67A1 DCN PARP8 PDE4D PLCH2 DOCK8 ABCA2 SULT1A1 RALGPS1 MAN1C1 ZCCHC2 TMEM63B PTPA IYD MYO5A USP2 SHMT2 VSTM1
Column: 12885_2021_8470_MOESM2_ESM.xlsx-Supplementary_Table_1-Supplementary_Table_1_KIRC-associated_alternative_splicing_events
Caption: A total of 604 KASEs from 502 genes were identified (Supplementary Table **1**)  Additional file 2

Genes (224): DDN NPTX2 ATP6V0A4 EHF TSPAN8 RHBG FXYD4 LMX1B CWH43 SLC13A2 POU3F4 CLDN8 PPP1R1A HPD FOLR3 TFAP2B SLC38A3 C3 SERPINA5 NRK PLPPR5 CRIPTO HS6ST2 DMRT2 PCP4 AGR2 SLC12A3 NELL1 APOC1 ADH1B KNG1 VGLL1 MT1G SACK1B SPTBN2 OVCH2 SLC4A9 CA9 LSAMP IRX2 COL4A6 CDKN2A C7 SEMG2 TYRP1 FABP6 CYP2B6 HEPACAM2 GPR15LG GP2 SIGLEC8 AQP6 UMOD GABRA2 VWA5B1 PPP1R1B BMP7 CLDN19 KCNJ13 ALDOB SH3GL2 RALYL IRX1 EPN3 MYO3B NPHS1 CHGB PLA2G4F GAL3ST3 KLRG2 RAB25 ESRRB CD70 CALB1 RHCG CALML3 ADH1C GGT6 CRABP1 SLC13A3 RBBP8NL FAM3B MYEOV CASR EGF PRSS22 SYT7 GPC3 GALNT17 CHRDL1 TRPV6 TMPRSS4 TCEAL2 COXFA4L2 F11 SOSTDC1 PAPPA2 ERBB4 ATP6V0D2 SOST SLC9A4 HAPLN1 MUC15 ACOT12 TMEM213 FOXI1 C4orf54 PTGER1 PCARE PROM2 TNFAIP6 ACP3 FRMD7 TUBAL3 B4GALNT2 CEL PVALB FRG2C LYPD6B ERVMER34-1 DIO1 SMIM5 AQP2 GPC5 FLRT1 SLC22A8 KISS1R TFCP2L1 ATP12A CALCA NTNG1 DUSP9 ADGRF1 SFRP1 KLK1 OVOL2 GABRD SLC12A1 SCNN1B CYP2J2 ELF5 ENPP3 MCCD1 EPB41L4B TNNT2 UNCX TMEM238L ATP6V1B1 BRINP3 NPHS2 PLPPR1 CCL18 TNNI1 TMEM52B RANBP3L CLCNKB SLC36A2 SCN7A SLC7A13 NR0B2 KCNJ1 TMPRSS2 GRHL2 COL26A1 CLDN16 INPP5J DPP6 NUPR2 ESRP1 FABP1 CLCNKA NXPH2 MT1H GCGR KCNJ10 COL23A1 SIAH3 SVOPL SLC6A3 SCNN1G GRIK3 CNTN1 ATP6V1G3 KLK7 ASPNAT ASB15 XPNPEP2 MAPK4 FBN3 PIK3C2G ALDH3B2 SALL3 HRG MFSD6L PRR35 BSND RASL11B SLC4A1 C5orf46 SIM1 KLK6 CDCA2 SLC9A2 SLC26A7 ODAM FREM1 CA10 FGF9 TMEM207 FABP7 L1CAM OXGR1 GADL1 SLC9A3 TMEM61 BMPR1B ANGPTL4 MAB21L4 LHX1 DNER SRARP BIRC7 PNCK VTCN1
Column: 12885_2021_8470_MOESM2_ESM.xlsx-Supplementary_Table_2-Supplementary_Table_2_Different_expression_genes_in_KIRC
Caption: A total of 604 KASEs from 502 genes were identified (Supplementary Table **1**)  Additional file 2

Genes (73): PDE7A PHF19 TC2N ALDH3B1 FAM149A NEDD4 TMEM145 PTBP2 KCNN3 FRMD4A P2RX5 MAST4 PTPN4 GNAS CPNE5 EEF1A1 PLEKHM3 DOCK8 PGCKA1 CD44 RTN4 AMPD3 TFEC GAL3ST1 FOLR1 THAP4 CCDC198 ZNF185 ZNF438 MYLK ARHGAP24 ADA2 MTCL1 RALGDS TACC1 SUOX GLOD4 SIGIRR NCOA7 ZC3HAV1 LPXN ACSL1 GLUL RPS24 CASK BCKDHA PTPN6 MYO5B WIPF1 ANKRD49 ARHGEF1 C16orf89 ARHGAP27 GRAMD1C RAB3IP HYAL1 ALDH6A1 ACAP1 AIFM1 SRC RPS6KA1 ADGRF1 LIMA1 HMGA2 SLC2A11 DZIP3 SH3BP1 ARHGEF10L EFR3B TMEM52B DENND2D FYN SUPT4H1
Column: 12885_2021_8470_MOESM2_ESM.xlsx-Supplementary_Table_5-Supplementary_Table_5_Stemness-associated_splicing_event_in_KIRC
Caption: A total of 604 KASEs from 502 genes were identified (Supplementary Table **1**)  Additional file 2

Paper: PMC8204412
